Paper: PMC8321680
Source: Rummagene, which extracts columns of genes from supplementary tables. Genes are given as human symbols even where the study used another organism, and not in the table's order.

Column: LSA-2020-00979_TableS2.docx-0-Antibody
Genes (10): KRAS SPRR1A PDX1 MBP MUC2 EPX VEGFA SMAD4 RHOH VIP
